Paper: PMC7472556
Gene lists read by software from the paper's tables and supplementary files (Rummagene). Names were converted to human gene symbols, whatever the organism studied; row order is not kept.

Column: NIHMS1620953-supplement-4.xlsx-Sheet1-Cluster_1
Caption: which subdivide into 4 major clusters by unsupervised clustering (Figures 6D–6I; Tables S2 and **S3**)
Genes (291): AAK1, ABCA12, ABCC11, ABCC2, ABLIM1, ACOT13, ACSS2, ACTL10, ADAM9, ADAMTS1, ADK, ADM2, AEN, AGR2, ALAS1, ALDH1A1, ALDOC, ALKBH8, ANK2, ANKRD22, ANXA4, ANXA7, AP2S1, ARF1, ARFIP2, ARG2, ASL, ASMTL, ASNS, ATF4, ATP8B1, AURKB, BABAM2, BCAT1, BCL6, BLVRB, BNIP3, BUD23, C1orf122, CARS1, CBR4, CCDC47, CDC42EP1, CDCA8, CEBPG, CHAC1, CHCHD2, CHCHD3, CHCHD5, CHRM3, CMC2, CMSS1, COL4A2, COPE, COPS3, COX10, COX6C, COX8A, CRAT, CSTA, CTBS, CUTC, CYP1B1, DCPS, DESI1, DHRS2, DNAH8, DNAJC10, DNASE1, DOCK5, DPM1, DUS3L, EAF2, ECH1, EGLN1, EGR1, EGR3, EHD4, EIF2S2, EIF3M, EIF4EBP1, EIF6, EMC9, EMG1, ENPP1, EPRS1, ERO1A, ESRRG, ESYT1, ETFA, ETV4, EXOSC8, EZH2, EZR, FAF1, FAM107B, FAM3C, FKBP14, FOSB, FRK, FSIP2, GALNT18, GBE1, GCNT3, GET3, GHITM, GLRX2, GLYATL1, GOT1, GPCPD1, GPSM2, GRIN2D, GSS, GTF3C6, H2BC21, HSD17B8, HSPA9, IARS1, IDH3B, IDH3G, KIF1A, KIF21A, KIF2C, KLK15, KRT18, KRT19, LAMC1, LARP1B, LIN54, LMO7, LONP1, LONRF3, LPGAT1, LRFN2, LRRC59, MANF, MAPK6, MBD2, MDH2, ME1, MED8, MFSD2A, MID1IP1, MMADHC, MNX1, MRPL39, MRPL58, MRPS18A, MRPS22, MTDH, MTHFD1L, MTHFD2, MTMR6, MYL12B, NAA20, NAA35, NANS, NARS1, NDUFAF3, NEK2, NELFE, NHSL1, NIBAN1, NOL12, NPC1, NRGN, NSFL1C, NXPH4, ODF2, OGFOD1, OR8G3, ORMDL2, OSBPL6, OVGP1, P4HA1, PALMD, PCGF6, PDAP1, PDIA6, PDK1, PDRG1, PELO, PFN1, PGK1, PHGDH, PIP4P2, PLA2G3, PLCB1, PLEKHH3, PLK3, PLOD1, PLOD3, PLPP3, PLRG1, PMAIP1, PMM2, POC1A, POLR1H, POPDC3, PRKAA2, PRKCH, PSAT1, PSENEN, PSMB6, PSMC4, PSMD8, PSPH, PTP4A1, PTPRJ, PTTG1, PYCR1, PYCR2, RAD23B, RFT1, RGS16, RIPK2, RNASEH1, RND3, RPF2, RPN2, RPS6KB2, RPTOR, RRP12, RTCA, RUMY4, S100A11, SAE1, SBDS, SCD, SCG5, SDF2L1, SEC11C, SEC23B, SEC61G, SF3B5, SGPP1, SHMT2, SHROOM3, SIAH2, SLC16A3, SLC1A4, SLC1A5, SLC25A25, SLC38A1, SLC38A2, SLC50A1, SLC7A1, SLC7A11, SLC7A5, SMG9, SMIM13, SMIM31, SMPD2, SND1, SNRPC, SNX5, SPATA2, SPCS1, SRPRB, SSR3, ST7, STAMBPL1, SURF2, SYNPO2L, TACO1, TANC1, TARS1, TESC, TFB2M, THOC5, TIFA, TIMM44, TMED5, TMEM126A, TMEM141, TMEM45B, TMX4, TPX2, TRIM68, TSLIG1, TSPAN13, TXNDC12, TXNDC9, UGDH, UGT2B10, UQCRC1, XPOT, YARS1, ZFR, ZNF622, ZPR1

Column: NIHMS1620953-supplement-4.xlsx-Sheet1-Cluster_2
Caption: which subdivide into 4 major clusters by unsupervised clustering (Figures 6D–6I; Tables S2 and **S3**)
Genes (527): ABCA1, ABCC10, ABCD1, ABR, ACBD4, ACE, ACOT4, ADD2, ADGRG1, ADPRHL1, ADRA1A, AFF2, AGBL5, AKR1C1, AKR1C2, ALS2CL, AMOTL2, ANO4, ANOS1, APBB3, APH1B, APLP1, APOE, APOLD1, APOM, APP, ARFGAP3, ARHGAP30, ARHGAP32, ARHGEF3, ARK2C, ARMCX5-GPRASP2, ASAP3, ASTN1, ASXL3, ATL3, ATP12A, ATP1B2, ATP2A3, ATP8B2, AVPI1, B4GALNT3, B4GALT4, BACH2, BAMBI, BANK1, BCL11A, BMAL1, BMERB1, BRSK1, BTNL9, C17orf100, C1RL, C4orf33, CA12, CACHD1, CACNA2D1, CAMK2N1, CAMLG, CATSPERG, CCDC159, CCDC80, CCDC85A, CD82, CDC42BPB, CDK19, CDKN1B, CDNF, CEACAM1, CELSR3, CEMIP, CERK, CGNL1, CHRD, CHRNB1, CHRNB4, CHST2, CIB2, CIC, CIMAP1B, CLSTN3, CLU, CNIH3, CNKSR1, CNN3, CNNM4, CNTN4, CNTNAP3B, COL17A1, COL1A1, COL21A1, COL6A2, CPEB2, CPNE1, CRABP1, CRABP2, CREB3, CREB3L1, CRIP3, CRTC3, CSTPP1, CTTNBP2, CXCR2, CYP27B1, CYSRT1, DAPK2, DCP1B, DCTN2, DEF8, DERA, DHRS3, DIO1, DISP1, DLG4, DLL1, DLX5, DMAP1, DMGDH, DMKN, DNAAF9, DNAI4, DOCK6, DOK6, DOP1B, DTX3, DUSP16, DYRK3, EBF2, ECEL1, EFS, EGFL7, ELAPOR2, ELMO1, EML6, ENPEP, EPHB3, EPOR, ERBB2, ERBB3, ERCC1, ERGIC3, ERICH5, ETV6, EVC2, EVX1, EXT1, FAHD2B, FAM131B, FAM133A, FAM229B, FANK1, FBP1, FBRS, FBXL7, FBXO32, FBXO9, FBXW7, FEZF1, FOSL2, FRMD3, FRMD6, FURIN, FUT8, FZD7, GAB2, GABRA3, GADD45G, GALNT10, GDPD5, GFRA1, GGCX, GGT6, GLB1L, GLIS3, GLP1R, GOLGA4, GOLIM4, GPA33, GPAM, GPR108, GPR37L1, GPRC5A, GPRC5C, GRB10, GREB1L, GRIK4, GSN, GSTP1, GTF2IRD1, H4C16, HAP1, HCN4, HDAC5, HENMT1, HEPH, HEXA, HLA-A, HLA-B, HLA-C, HLA-E, HOXA1, HOXB7, HOXC10, HOXC11, HOXC12, HOXC13, HOXC5, HR, HS6ST2, HSCB, HSD17B14, HYI, ID1, ID3, IDH2, IFI27L2, IFTAP, IL1RN, ILDR2, INHBA, INPP5D, INPP5J, IRF6, ITGA3, ITGB4, ITGB8, ITM2A, ITPRID2, JAK3, KAT6B, KCNG1, KCNIP3, KCNK15, KCNK6, KCTD1, KDELR3, KDM5B, KDM6A, KHDRBS3, KHNYN, KIAA0040, KIF1B, KLC4, KLF9, KLHL12, LACC1, LAMB1, LAMB2, LAMC2, LDLRAD1, LGMN, LGR5, LHFPL2, LHX9, LIPH, LMAN1L, LMAN2L, LMO2, LNX1, LRP10, LRP1B, LRP6, LRRC2, LRRC31, LRRC42, LRRIQ4, LYPD6B, LZTS3, MACROD1, MAGEA11, MAN1C1, MAN2B1, MANBA, MAP3K10, MAP3K14, MAPK13, MARK4, MATCAP2, MBD6, MDGA2, MECOM, MED12, MEF2C, MEIS3, MFSD6, MID2, MISP, MISP3, MKS1, MLXIP, MMP14, MR1, MRC2, MST1R, MTHFR, MUC1, MYBPC2, MYH14, MYO5B, MYOF, MYOZ1, MYRFL, NAP1L3, NBEAL1, NBL1, NBPF26, NCKAP5L, NCMAP, NCOA1, NCOA3, NCSTN, NECTIN4, NELL1, NFE2L1, NHSL3, NIPAL1, NIPSNAP3B, NIT1, NMNAT2, NMRK1, NOTCH2, NOTCH3, NPHP1, NPM2, NPR2, NR3C1, NR4A2, NR5A2, OCLN, ODAD1, OSCAR, OVOL1, PAK1, PAPSS2, PARP3, PCDH11X, PCDHA11, PCSK6, PDCD4, PDE4B, PDGFA, PEAR1, PIEZO2, PIGT, PIK3R3, PLA2G2C, PLA2G2F, PLD1, PLD3, PLEKHA4, PLEKHM1, PLXDC2, PLXNB3, PNRC1, POLL, PORCN, PPL, PPM1M, PPP1R1B, PPP2R5A, PPP2R5B, PRKAB1, PRKCA, PRKG1, PRSS12, PRSS27, PSAP, PSMD5, PTCHD1, PTK6, PTPRU, PXDN, QRFP, QSOX1, RAB25, RANBP10, RAPGEF3, RASAL3, RASSF6, REEP6, REG4, RFTN1, RFXANK, RGP1, RGS7BP, RHOC, RHOD, RIGI, RIMKLB, RIN2, RIPOR2, RNF152, RNF19A, ROGDI, RPL36A-HNRNPH2, RTN2, RWDD2B, RYR1, S100A6, SAMD15, SAT2, SATB2, SDC4, SDCBP2, SELENOM, SEMA3B, SEMA3C, SEMA4B, SEMA6B, SERINC3, SERPINI1, SEZ6L2, SGK1, SH3BGRL3, SHISA4, SHISA9, SIDT2, SIX2, SLC13A2, SLC22A15, SLC22A17, SLC30A10, SLC30A3, SLC4A10, SLC4A11, SLC5A8, SLC7A8, SLCO2A1, SLITRK6, SMARCA2, SMIM10L2A, SMIM5, SMPD1, SNORC, SNX29, SOX11, SPACA9, SPATA18, SPATA6, SPOCK2, SPSB2, SPTBN4, SPTLC3, SRGAP1, SSC4D, ST3GAL1, STAC3, STIM1, STK11IP, STK16, STOM, STPG1, SULF2, SULT2B1, SYTL3, SYTL5, TAGLN, TAP1, TBX15, TBX6, TENT5D, TEP1, TEX48, TFAP2C, TGFB1, TGM3, THG1L, THSD4, TIMP3, TJP3, TLCD2, TLE1, TLL1, TLX2, TMEM127, TMEM140, TMEM232, TMEM59L, TNFSF15, TNS2, TOM1L2, TRAF3IP2, TRIM45, TRIM46, TRIM7, TRIM8, TSPAN15, TTC39A, TTC9, TTLL6, TUBG2, TULP4, TYMP, UBE2H, UBTD1, UBXN10, UCP2, ULBP2, USH1G, USP54, VASP, VAV3, VSIR, VTCN1, VWA5A, WAS, WDR13, WHRN, YAP1, ZBTB7C, ZC3H6, ZDHHC16, ZFYVE1, ZHX2, ZMYND15, ZNF211, ZNF213, ZNF346, ZNF425, ZNF433, ZNF438, ZNF467, ZNF528, ZNF609, ZNF711, ZNF766, ZSCAN16

Column: NIHMS1620953-supplement-4.xlsx-Sheet1-Cluster_3
Caption: which subdivide into 4 major clusters by unsupervised clustering (Figures 6D–6I; Tables S2 and **S3**)
Genes (254): ACKR3, AGO4, AK5, ALAD, ALDH5A1, ALDH7A1, ALPL, ALX4, AMIGO1, AMOTL1, ANKRD10, ANKRD13A, ANO7, ANO9, ANTXR1, AP1G2, APOL2, ARHGEF1, ARHGEF17, ARNT2, ARPIN, ART4, ASB13, ATP8A1, ATXN7L3B, BDH2, BIK, BLMH, BMX, BNC2, BPIFB1, C12orf56, CALHM2, CAPN1, CCDC102A, CCN3, CCNL2, CD200, CD24, CD83, CDH26, CDS2, CEP162, CHD4, CHD6, CHST9, CLSTN2, CNPPD1, COCH, CORO2A, CPLANE1, CRISPLD1, CRTAP, CTNNB1, CTSA, CTSF, DAB2IP, DCAF12L2, DDX17, DENND2D, DIS3L, DNAH5, DNAJC18, DOC2A, DOK4, DPYSL2, EDARADD, EEIG2, EMID1, ENGASE, ENOX1, ENPP5, ERP27, ETV3, EVL, F8, FAM13B, FAM171B, FCHSD2, FHDC1, FMOD, FOXK1, FOXQ1, FSTL1, GABBR1, GATA2, GC, GIGYF1, GLUL, GNG13, GNS, GP1BA, GPER1, GPR156, GRK3, GSAP, HABP2, HDAC10, HERC6, HOXB13, HS3ST1, HTRA1, IFFO2, IFNLR1, IL17RA, IL17RD, IL27RA, IRGQ, ITPKB, JADE2, KALRN, KCNS3, KDM3B, KIF3C, KLHL36, KRABD3, LDB1, LENG8, LGALS8, LMBR1L, LPAR2, MACIR, MAGED2, MAPK8IP3, MAVS, MEAF6, METTL14, MIMS2, MKNK1, MOB3C, MPP1, MRNIP, MT-CO2, MT-ND5, MT-ND6, MT1F, MTA1, MYB, NBPF15, NDN, NDP, NECTIN3, NEO1, NETO1, NYNRIN, OBSCN, OPN3, OPRL1, PACS2, PATZ1, PAX1, PBXIP1, PCDHB12, PCDHB14, PCDHGA1, PHF23, PLXNB1, PNPLA7, POU3F2, PPP1R3D, PRDM11, PRKAR1B, PRRT1B, PTPN21, PTPRA, PWWP3A, RAB40B, RAC2, RASSF2, RBFOX2, RCAN2, RGL2, RNF213, RSAD2, RTN1, RXRA, SALL2, SAP30L, SCARA3, SCN9A, SCNN1G, SEC31B, SETDB1, SGMS1, SH2B3, SHD, SLC16A2, SLC22A23, SLC25A29, SLC38A7, SLITRK5, SMAD3, SMAD7, SMCR8, SMG6, SMO, SNN, SORL1, SOX6, SPMIP1, SPPL3, SPTAN1, SPTLC2, SRPX, ST3GAL2, ST6GALNAC5, STAT5A, SUFU, SUMF1, SUSD4, SUSD6, SYNE1, TACSTD2, TBC1D2B, TBX3, TDRD5, TEAD2, TEPSIN, TGFB1I1, TGFBR3, TMEM150C, TNFAIP3, TNFRSF25, TNK1, TNS1, TOR1AIP1, TPP1, TRIM56, TSC1, TSPAN12, TSPOAP1, TSPYL4, TWIST1, USP9Y, VIL1, WNK4, WNT4, YPEL1, ZBTB12, ZC3H7B, ZFP14, ZFP36L2, ZFTA, ZFYVE26, ZMYM3, ZNF212, ZNF318, ZNF354C, ZNF620, ZNF704, ZNF709, ZNF736, ZNF792, ZNF862

Column: NIHMS1620953-supplement-4.xlsx-Sheet1-Cluster_4
Caption: which subdivide into 4 major clusters by unsupervised clustering (Figures 6D–6I; Tables S2 and **S3**)
Genes (707): AADAT, ABCB10, ABCC4, ACACA, ACAT2, ACSL3, ACTB, ACTL6A, ACTL8, ACTR3B, ADAMTS3, ADCY3, ADH6, ADRA2A, AFF3, AFG2A, AGPAT5, AHSA1, AK3, ALB, AMER1, ANAPC5, ANGPTL3, ANKH, AP3M1, APLN, APOC1, APOH, ARHGEF26, ARL4C, ARL5A, ARSG, ASAP1, ASF1B, ATAD2, ATAD3B, ATAD5, ATIC, ATOH1, ATP6V0A2, ATP6V0E1, ATP6V1H, ATR, B3GLCT, BAG1, BAZ1A, BCCIP, BCHE, BICD2, BMP6, BMPR1A, BMS1, BRIP1, BRIX1, BTBD1, BUB1B, BUD13, BZW2, C16orf54, C1orf116, C1orf174, C1orf21, C2orf76, CA13, CAB39L, CACNG4, CACYBP, CAD, CAND1, CARNMT1, CBR3, CBX3, CCDC43, CCDC74A, CCDC86, CCNA2, CCNE2, CCT2, CDC42EP3, CDC5L, CDC7, CDCA4, CDH6, CDK2, CDT1, CEBPZOS, CENPI, CENPQ, CEP97, CHAF1A, CHAF1B, CHAMP1, CHDH, CHERP, CHKA, CHORDC1, CHPT1, CHRM2, CHRNA2, CISD1, CITED2, CMAS, CNDP2, CNTNAP2, COA1, COIL, COLEC12, COQ8A, COTL1, CPAP, CPNE7, CPSF3, CRADD, CRLF3, CRNKL1, CROT, CRYBG1, CSE1L, CSTF2T, CUL1, CWF19L2, DBT, DCAF13, DCAF16, DCAF6, DCBLD1, DCK, DDC, DDN, DDX10, DDX11, DDX28, DDX31, DDX55, DENND6A, DHCR24, DHX15, DHX33, DHX34, DHX36, DIMT1, DIRAS2, DLX1, DNA2, DNAAF2, DNAAF5, DNAJA1, DNAJC11, DNAJC2, DNAJC9, DNMT1, DOCK7, DSCC1, DSEL, DSG2, DUSP7, DYNC2I1, DYNLL2, EFCAB12, EIF1AX, EIF2AK4, EIF2B1, EIF3A, EIF4A3, EIF4E, ELAVL1, ELAVL2, ELK4, ELL2, ELMOD1, ELOVL5, ELOVL7, EMB, ENDOD1, ENY2, EPB41L4B, EPHA7, ERCC6L, ERVMER34-1, ESF1, EXTL2, F2RL1, FADS1, FAHD1, FAM111B, FAM135A, FAM216A, FAM241B, FANCA, FAR2, FASTKD1, FASTKD5, FBXO21, FBXO25, FBXO38, FECH, FEN1, FIRRM, FKBP5, FLVCR1, FOXN2, FUBP1, FUS, FYB2, FZD5, GCLC, GGA2, GINS1, GINS2, GINS3, GJA1, GK5, GLB1L2, GNAI1, GNE, GNG10, GNL2, GOLM1, GPN3, GREB1, GRIA4, GTPBP3, GTSE1, H2AZ2, HACD3, HACL1, HAUS6, HAUS8, HDAC2, HEBP2, HELLS, HERC3, HES6, HGF, HMGCR, HMGCS1, HMGN2, HMGXB3, HNRNPAB, HNRNPDL, HNRNPF, HNRNPM, HNRNPU, HPDL, HPGD, HSBP1, HSBP1L1, HSP90AA1, HSPE1, IAH1, IDI1, IL1R1, IMP3, IMPA2, INCENP, INPP4B, INSIG1, INTS2, IPO11, IPO7, IQGAP2, ISCA1, ISOC1, JAGN1, JAM3, JMJD6, JPH1, KATNBL1, KBTBD2, KBTBD6, KCNN2, KDM4B, KIF18B, KIF22, KLK13, KLK2, KNTC1, KPNA2, L3MBTL2, L3MBTL3, LAS1L, LBR, LCLAT1, LCP1, LEMD3, LIMD1, LMNB1, LNPK, LPAR3, LRRC1, LRRC58, LSM3, LSM6, LUC7L2, LYPLA1, MAD2L1, MAF, MAFB, MAGEA1, MALT1, MAP4K4, MAPRE1, MARS2, MBOAT2, MCCC2, MCM10, MCM2, MCM3, MCM4, MCM5, MCM6, MCM7, MCMBP, MDC1, MED17, MED4, MEGF9, MEP1A, METAP1, METTL21A, MIMS1, MMACHC, MMUT, MND1, MRPL2, MRPL34, MRPS17, MRPS30, MRTO4, MSMO1, MTF2, MTFP1, MTHFD1, MTPAP, MYBBP1A, MYBPC1, MYCBP2, MYO1B, MYO1C, MZT1, NAA15, NAA16, NAA25, NAF1, NANP, NAP1L1, NASP, NAT10, NCAPD3, NCAPH, NCBP1, NCOA4, NDC1, NDFIP2, NDUFAF4, NDUFB6, NECTIN1, NEFH, NEMP1, NFYA, NIT2, NKX3-1, NOC3L, NOL11, NOM1, NOP16, NOP56, NOP58, NPM1, NPPC, NRARP, NSDHL, NSUN2, NT5DC3, NTAN1, NTNG2, NUAK2, NUCLEOLIN, NUDCD1, NUDCD2, NUDT15, NUDT21, NUFIP1, NUP107, NUP153, NUP155, NUP160, NUP188, NUP35, NUP37, NUP42, NUP54, NUP85, NXPE3, OCRL, OMA1, OPHN1, ORC1, ORC3, ORC6, OTULINL, P2RY1, PA2G4, PAK1IP1, PARP14, PARPBP, PARVB, PAXIP1, PBLD, PCDH20, PCLAF, PCMT1, PCNA, PDCL3, PDE12, PDS5A, PELP1, PGGT1B, PGRMC1, PHAF1, PHF8, PIGW, PIK3CB, PIK3R4, PIM1, PITPNB, PKN1, PKP1, PLA1A, PLAA, PLD6, PLGRKT, PLPP1, PLPP6, PMEPA1, PNP, POFUT1, POLA1, POLA2, POLE3, POLR1C, POLR1F, POLR1G, POLR2B, POLR2D, POLR3K, POP1, PPID, PPIF, PPP1CC, PPP2R1B, PPP3CB, PPRC1, PPTC7, PRDX3, PREP, PRKDC, PRPS1, PRR15L, PSIP1, PSMA5, PSMD1, PSMD12, PTN, PUM3, PUS7, PWP1, PYURF, RAB3B, RAD18, RAD54L, RALBP1, RAMAC, RAN, RANBP1, RANBP3L, RARS1, RASGEF1A, RASSF3, RBL1, RBM38, RBMXL1, RCBTB1, RCC1, RCL1, RDH11, RELT, RFC2, RFC5, RFWD3, RHOU, RHPN2, RIF1, RLN1, RNF26, RNGTT, RPIA, RPL7L1, RRM1, RRP15, RRP1B, RRP9, RRS1, RTKN, RWDD4, SAC3D1, SAPCD2, SCML4, SDHD, SDK1, SEH1L, SELENOI, SERBP1, SET, SETD6, SF1, SH2D4A, SH3BP1, SHMT1, SKP1, SKP2, SLBP, SLC17A5, SLC20A1, SLC25A15, SLC25A19, SLC25A3, SLC25A37, SLC25A40, SLC29A1, SLC2A12, SLC35F2, SLC35G1, SLC38A4, SLC39A6, SLC45A3, SLC4A7, SLC5A3, SLC6A15, SLCO4A1, SLF1, SLITRK3, SMC5, SMIM15, SMIM30, SMPDL3A, SMYD2, SNRNP40, SNRPE, SNRPG, SNUPN, SNX12, SPDEF, SPIN4, SQLE, SRPK1, SRRT, SRSF10, SRSF12, SRSF3, SRSF6, SRSF7, SS18L2, STEAP1, STEAP3, SUCLG2, SUN1, SUPT16H, SURF6, SVIP, SYK, SYNCRIP, TAMM41, TBX10, TCERG1, TEDC1, TEF, TEX10, TEX15, TFAM, TFAP4, TGFBRAP1, THAP12, THNSL1, THOC2, THOC6, THOP1, TIA1, TIAL1, TICRR, TIMM22, TM4SF1, TMEFF2, TMEM121B, TMEM181, TMEM186, TMEM192, TMEM201, TMEM47, TMEM60, TMEM64, TMEM87B, TMEM97, TMPO, TMPRSS2, TMX1, TMX3, TNPO2, TNS3, TOE1, TOMM40, TONSL, TOP1, TOPBP1, TRAM2, TREX1, TRIM24, TRIM35, TRIM36, TRIM37, TRIM65, TRIP13, TRMT10C, TRMT11, TRMT6, TRMT61A, TRPC3, TRPM8, TSKU, TSLIG3A, TSLIG3B, TSR1, TTC12, TTC5, TTF2, TTI1, TTI2, TUBA1B, TUBB, TUBB2A, TUBB4B, TUBGCP5, TWNK, TXLNG, TXNDC16, TYMS, TYW3, U2AF2, UBE2G1, UBE2L3, UBE2T, UBIAD1, UBQLN2, UBR7, UBXN8, UCK2, UHRF1, URB1, USP13, UTP18, UTP25, UTP3, VARS1, VCL, VEPH1, VKORC1L1, VPS13A, VPS36, VRK1, VTA1, WDHD1, WDR12, WDR3, WDR43, WDR5, WDR77, WT1, WTAP, WWC1, XPO1, XRCC2, XRCC5, XTBD1, YBX1, YTHDC2, YWHAG, YWHAQ, ZBED4, ZBTB10, ZBTB24, ZDHHC13, ZMIZ1, ZMYND19, ZNF100, ZNF124, ZNF235, ZNF253, ZNF273, ZNF326, ZNF367, ZNF492, ZNF552, ZNF670, ZNF729, ZNG1A, ZNHIT6, ZWINT

Column: NIHMS1620953-supplement-5.xlsx-Table_S8_NRG1_Signature_Gene_Co-GENENAME; NIHMS1620953-supplement-5.xlsx-Table_S8_NRG1_Signature_Gene_Co-gene_id
Caption: ex vivo treatment of 22Pc-EP prostate cancer cells (p = 0.036) (Figure 8E and **Table S8**)
Genes (26): ADGRF4, ALDH1L2, ANXA2, AREG, CALCA, CALCB, CEMIP, CHAC1, DDIT3, DDIT4, DKK1, FIBIN, GDF15, HBEGF, INHBE, KCNN4, KIF21B, MKX, NIBAN1, PAPSS2, PIP5K1B, SCN4A, SESN2, SLC7A5, ULBP1, VTCN1

Column: NIHMS1620953-supplement-2.xlsx-Sheet1-GENENAME
Caption: AR signature, defined as Enz-suppressed genes (p < 0.05, log2 fold change>2) (Figure S6A; **Table S1**)
Genes (23): ADRA2A, ANPEP, CHRNA2, CTNNA2, CXCL13, EFCAB12, FKBP5, GMNC, GNMT, GP2, GRIA4, LPAR3, PKP1, PLA2G5, PMEPA1, RANBP3L, RND3, SLC26A3, SLC38A4, SLC45A3, ST18, TRPM8, UGT1A3
